Source: Rummagene, which extracts columns of genes from supplementary tables. Genes are given as human symbols even where the study used another organism, and not in the table's order.

Genes (13): HDAC1 HDAC10 HDAC11 HDAC2 HDAC3 HDAC5 HDAC6 HDAC7 HDAC8 HDAC9 SIRT1 SIRT2 SIRT3
Column: fimmu-13-909816.nxml--HDAC
Caption: SIRT1 and SIRT3 can catalyze Foxp3 deacetylation with varying effects on Treg function (18–22) (**Table 1**)  Effects of HDAC targeting in Treg cellsHDAC1HDAC2HDAC3HDAC5HDAC6HDAC7HDAC8HDAC9HDAC10HDAC11SIRTSIRT1SIRT2SIRT3

Paper: PMC9251111
